Paper: PMC10806268 (part 163 of 167)
Source: Rummagene, which extracts columns of genes from supplementary tables. Genes are given as human symbols even where the study used another organism, and not in the table's order.

Column: mmc5.xlsx-h_all_v2022_1_Hs_symbols-Unnamed_1495
Genes (57): ACSS1, ARHGAP39, ARMC9, ARRDC4, AURKA, B3GALT4, BMPR2, CCP110, CD47, CDC20, CDK5RAP3, CEP89, CXCR4, DLG5, FMNL1, GPBP1, HMGA2, IL33, LACRT, LGI1, LRSAM1, MAPKAPK2, NABP2, NFKBIZ, NME5, NOG, NRXN2, OGT, RHBDD1, RITA1, RUNX2, SIGLEC6, SLC39A13, SOCS2, ST18, STEAP4, SULT2B1, TAF7, TAOK2, TASL, TGFB2, TGFBRAP1, TIMM50, TNFAIP6, TRAF6, ULBP3, UMPS, USP9X, VIPR1, WARS1, XRCC1, YWHAZ, ZNF148, ZNF622, ZNF7, ZNF703, ZPR1

Column: mmc5.xlsx-h_all_v2022_1_Hs_symbols-Unnamed_1496
Genes (57): ACVR2A, ALX1, AZI2, B3GALNT1, CCNT2, CCT3, CD27, CD48, CDC73, CDK5RAP3, CDKL5, CFLAR, CGB7, CILP, DSCC1, FBXL20, FGF23, FZD5, HELB, HERPUD1, IL27RA, ITGB1BP1, JPT2, KCNH7, KCTD17, KLHL15, LONP1, MCM3AP, MRPL43, MRPL44, MTSS2, NCAPD2, NOA1, NOG, P2RX6, PPFIA2, RBM10, RPS6KA5, SLK, SNAI2, SNX25, SULT2A1, TAF9, TGFB3, TM2D3, TNFRSF1A, TNFSF11, UNC119, UPP1, VIPR2, WNT1, XRCC2, YES1, ZAP70, ZBTB17, ZC3H12A, ZNF8

Column: mmc5.xlsx-h_all_v2022_1_Hs_symbols-Unnamed_1497
Genes (57): ACTN4, ACVR2B, ADAM33, ADTRP, AIFM1, ALPK1, AP1S2, B3GALT2, BAG6, BBS10, BTBD10, CACNG1, CD34, CD4, CD74, CDC25A, CLEC6A, CNTNAP1, COPB2, CUBN, EDEM3, GPRC5A, HDAC3, ISG15, KCTD10, KDM5C, KLF7, LDLRAD4, LRRC4B, MAPKAPK2, NDFIP1, NOL6, NUMBL, P2RX6, PHACTR2, PHACTR4, PKP4, SFTPD, SLC25A14, SLC52A2, STK10, SYK, TAF10, TBCK, TGFBR1, TNFRSF1B, TNRC18, TRPV1, TSG101, UNC119, UROD, VAPA, VEZF1, WNT2, XRCC3, ZNF10, ZNF16

Column: mmc5.xlsx-h_all_v2022_1_Hs_symbols-Unnamed_1498
Genes (54): ACVRL1, AP1G2, B3GALT1, BMP15, BRME1, BTD, C1QC, CALM3, CAPN3, CDC25B, CLIC3, CSRNP2, DAGLA, DCLRE1C, DGAT2, DGKZ, DLG5, ENC1, IKBKE, ING5, KAT2B, KCNQ4, KIF3B, KLF4, KLHL22, KRI1, MAP3K12, MAPKAPK2, MUL1, NCOA4, NOS1AP, PIWIL1, PYGO2, REEP6, RUNX1, SEL1L2, SLMAP, SMARCB1, STARD8, STK11, SYTL3, TAF12, TASL, TGFBR2, THEMIS2, TWIST1, UROS, USP6, WNT3, XRCC4, YWHAE, ZFAND1, ZNF12, ZNF175

Column: mmc5.xlsx-h_all_v2022_1_Hs_symbols-Unnamed_1499
Genes (57): ACTR8, AP1M1, AP5B1, AURKB, AURKC, AXIN1, BCL7C, C1R, CD28, CD83, CDK5R1, CTR9, DCAF11, DDR1, DDRGK1, DEFB131A, DGKE, DLEC1, DUSP16, ELL, FBH1, FBXL15, GCM1, GORAB, HINT2, HTR3B, MAP3K7, MBTPS1, MIEN1, MRPL49, PCLAF, PDGFD, PIP4K2B, PKD2L1, PNPLA3, PRDM6, ROCK2, RUNX1T1, SART3, SCUBE1, SESTD1, SNIP1, SYTL4, TALDO1, TGM2, TIPE2, TRIM41, TRIP11, TXK, UPF3B, USP7, WNT5A, XG, XRCC5, ZAP70, ZNF14, ZNF208

Column: mmc5.xlsx-h_all_v2022_1_Hs_symbols-Unnamed_1500
Genes (56): ACVRL1, ADAM19, AKAP4, APOL3, ATP6V1E2, BAP1, BCL7B, BMX, BRCC3, CA4, CASP10, CD36, CD6, CD80, CD81, CDC25C, CDK13, CDK5RAP3, CHMP6, CLEC7A, COPS2, CPEB4, CPZ, CSRP3, DLGAP5, GAS7, GEMIN7, HERC2, KLF4, LRP8, MCEE, MTMR6, MVB12A, NOG, PLA2G10, RAB7A, RERG, RFPL4AL1, RNF185, SLC24A1, SOCS5, SULT1A1, SYTL5, TARS1, TBX2, THBS1, TP53, UNC119, UPF3A, VARS1, WNT7A, YY1, ZFAND5, ZNF224, ZNF611, ZNF708

Column: mmc5.xlsx-h_all_v2022_1_Hs_symbols-Unnamed_1501
Genes (57): ACTN4, ADAM12, ATCAY, BBIP1, C1S, CACNA1C, CALM2, CAT, CD14, CD22, CD59, CD86, CDC16, CDC27, EOMES, FSD1, FZD5, GBF1, GKAP1, HDAC4, KCNAB1, KREMEN1, MCU, MICALL2, MTSS1, NAA38, NLRX1, ONECUT2, PDGFD, PIK3R3, PLA2G2F, RAB29, RCSD1, RECQL5, RSRC2, SEC22C, SHANK3, SLC6A5, SMO, STRADA, SULT2A1, TAT, TBX3, TNFSF8, TP63, TRIP12, TSPO, USP6, VAMP3, VCP, WNT10B, ZFX, ZNF16, ZNF225, ZNF239, ZNF814, ZP3

Column: mmc5.xlsx-h_all_v2022_1_Hs_symbols-Unnamed_1502
Genes (56): ACVR2B, AKT1S1, BAIAP3, BUD31, C2, CALR, CD68, CHST10, CKAP5, CNOT8, COLEC11, COX4I2, CUL5, DDR1, DDX39B, DPF1, FZD1, GKAP1, GSDMD, HOMER3, ITGA8, KBTBD7, LRAT, MAPKAPK3, MPIG6B, MYLK2, OPN4, PNPLA3, RAB11A, RASSF2, REC8, RECQL4, RGN, RPL23, RPS6KA5, RUNX3, SCARF2, SHANK3, SHB, SLC28A2, SLC30A1, SLC3A2, SLC7A7, SNAI1, SPSB4, SUPV3L1, TAFAZZIN, TAOK2, THRA, UBE2L3, VEGFB, VTCN1, WNT11, ZFY, ZNF17, ZNF226

Column: mmc5.xlsx-h_all_v2022_1_Hs_symbols-Unnamed_1503
Genes (56): ABCC8, AHNAK, AIFM1, AP3D1, CAD, CAMK1, CASP8, CD83, CUL7, DDR1, DDX23, DLGAP2, DNAI4, EIF4A3, FGF23, GFI1B, GTPBP3, HOMER2, MYOCD, MYOT, N4BP1, NAPG, NOG, NOX5, NSMAF, NUMBL, OR51E2, PAQR8, PDCD1LG2, PRP4K, PTCH2, PTP4A1, RABEP1, RIMBP3, RPL23, SLC28A1, SLC7A6, SOD1, SPATS2, TBXAS1, TCEAL1, THRB, TNFRSF8, TNKS2, TPSAB1, TRIM64C, UBE2V1, UBXN6, VIM, VPS37B, VPS72, WNT9A, ZNF18, ZNF227, ZNF711, ZNF93

Column: mmc5.xlsx-h_all_v2022_1_Hs_symbols-Unnamed_1504
Genes (55): ABCC12, ADIPOQ, ARHGAP28, ARHGEF11, BICDL1, BTK, C3, CCNA2, CHRD, COX7A2L, CRLF1, CSRP3, DBNDD1, DLGAP1, ENTPD1, GPT2, GSDMD, HAUS3, HOMER1, HPS4, KLF4, LAPTM5, LHX2, LRP8, LRRC14, MICALL1, MXD3, NCK2, NCR2, NDFIP1, NPRL3, NRIP1, PCGF2, PDCD5, PRR7, RAB28, RGS8, RNF144A, SHOC2, SLC13A2, SLPI, SORL1, STMP1, SYK, SYNGR3, TCN2, TIA1, TMEM38A, TNFRSF10A, UBE3A, WARS1, WT1, ZNF112, ZNF19, ZNRF3

Column: mmc5.xlsx-h_all_v2022_1_Hs_symbols-Unnamed_1505
Genes (54): ABCG2, ACP4, ARHGEF17, ARMC5, ATG16L2, B4GALT5, BAG4, BIRC7, BSND, CAMKV, CARD11, CCNA1, CD33, CDC45, CXCR4, DRC1, EIF4H, FGF23, FOSL1, FOXP2, GALP, GEMIN6, HDAC3, HLTF, IST1, KHDC1, MFHAS1, MGARP, NCOA1, NKD1, NLRC5, NOG, PICK1, PUM1, RAB9A, REEP5, SCRT1, SHMT2, SMDT1, SOS1, SPX, SYN1, SYNGR2, SYNGR3, SYT7, TDG, TIAL1, TRAF3, TRIM8, UBP1, XBP1, ZNF174, ZNF20, ZNF229

Column: mmc5.xlsx-h_all_v2022_1_Hs_symbols-Unnamed_1506
Genes (55): ACVRL1, ADIPOQ, ARHGEF5, ASAP2, ASPSCR1, CALM3, CAV1, CBFB, CCNB1, CD70, CDK1, CLDN10, DAZAP2, DHRS3, DYRK3, EOMES, FGF23, IGDCC3, IL27RA, ILRUN, ITIH5, ITM2B, LBH, MMRN2, MOB1B, MVB12B, NDFIP1, NEURL1, NHERF1, NKD2, NPHS2, OGT, PAGR1, PDCL3, PRDX2, S1PR2, SCG2, SLA2, SLC45A3, SLC60A2, SLIT2, SMARCA4, SOX2, SOX7, SYN2, SYNGR1, TDO2, TIMP1, TMEM258, TRAF6, UBTF, XDH, ZNF182, ZNF202, ZP3

Column: mmc5.xlsx-h_all_v2022_1_Hs_symbols-Unnamed_1507
Genes (54): ADIPOQ, APOL3, BCAR1, BMI1, C3AR1, CACNB2, CALM3, CAPRIN2, CARD14, CCDC3, CCNC, CD36, CD74, CPSF7, ELMO1, GFI1B, HGS, HTR3B, ITGB1BP1, KLF4, LMO4, MAP3K12, MAP4K4, MYOCD, NDFIP1, NLRP12, NUMB, OR2A4, PPFIA3, PROZ, RECQL5, RGN, RNF40, SACK1D, SEC16B, SEMA3B, SLC2A10, SOX4, SPECC1, STK16, SYVN1, TAF1, TFAP2B, TIMP3, TMBIM6, TMEM109, UCN, USP30, WDR24, XRCC5, ZDHHC11, ZFP36, ZNF207, ZNF22

Column: mmc5.xlsx-h_all_v2022_1_Hs_symbols-Unnamed_1508
Genes (55): ACVRL1, AKAP5, AP4M1, ATP6V0D1, BOLL, C1QBP, C4A, CALR, CAV2, CD79A, CDC73, CDT1, CNBP, CNTNAP4, CPLANE2, CTIF, DOCK7, EIF2AK3, FZD5, HAND1, KIAA0753, KIF3B, KL, KMT2D, LPAR2, MAP3K7, MAPKAP1, MBD2, MBOAT7, MPV17L2, NAA60, NR1H2, NREP, PARP9, PAX8, PKDCC, REEP6, S1PR2, SCARB1, SELENBP1, SOCS1, SOX13, SOX5, ST3GAL5, ST6GAL1, TCF7L1, TFF3, TNIP3, USP5, WNT5B, ZAP70, ZC3H8, ZDHHC18, ZNF23, ZXDA

Column: mmc5.xlsx-h_all_v2022_1_Hs_symbols-Unnamed_1509
Genes (55): ACVR2B, ADIPOQ, AP1S2, BRPF1, C4B, CACNG1, CARD19, CAV3, CCND2, CD28, CD40LG, CD79B, CEP97, COLEC12, CSDE1, DIXDC1, DOCK8, FARP2, FOXQ1, GDF15, GNPTAB, GPR68, IL25, KEAP1, KLF11, KNDC1, MAP3K13, MAP6D1, MIDN, MMP28, MXD3, MYOT, PDE5A, PRDM2, PRRT1, PYROXD2, RIPOR1, ROCK2, SESN2, SF1, SLC16A6, SLC24A1, SMARCE1, SOX9, SYT12, TAP1, TERF2, TGFB1, THOC7, TJP1, TMPRSS5, TRIP11, USF1, ZFYVE9, ZNF24

Column: mmc5.xlsx-h_all_v2022_1_Hs_symbols-Unnamed_1510
Genes (56): ACTN4, AP1G2, ARHGEF2, C4BPA, CALCA, CALR, CCNJL, CD81, CDK5R2, CDYL, CEP350, CHMP7, COPS2, CSDE1, CYTIP, DAP3, DCSTAMP, GMFG, HAP1, KAT6A, KRT36, LBX2, NKAIN1, NRIP2, NRXN1, NUAK2, NUDT16L1, ODAD1, PABPN1, PGS1, PLA2G7, RB1CC1, RTN4IP1, RUNX2, S1PR2, SCARB2, SCRT1, SEMA3B, SLC16A5, SLC16A7, SMN1, SOX10, ST3GAL1, TAP2, TEAD2, TERT, TGFBRAP1, TH, TLE1, TP53INP1, USF2, USP7, ZC3H12A, ZFHX2, ZFP36, ZNF26

Column: mmc5.xlsx-h_all_v2022_1_Hs_symbols-Unnamed_1511
Genes (54): AP1M1, AP4M1, ARRDC4, ATAT1, ATP5IF1, ATP5MK, B4GALT6, BRMS1L, BTG2, BTRC, CALR, CAMK2D, CARD6, CCDC92, CCNJL, CD33, CD44, CDY2A, CNBP, FCHSD2, GABBR2, HM13, KCNAB3, KIF23, L3MBTL2, LGR5, LIPG, LRRC19, MAGI2, MUL1, NRG2, PHLDB2, PKHD1L1, PLPP1, PRR14, RIPK1, RIPOR1, RIPOR2, RNASEH2B, SLC16A4, SLMAP, SMN2, SOX11, SOX7, SPRY4, TARS1, TFAP4, TLR2, TRIP12, TSPO, UNK, USP1, WNT5B, ZNF28

Column: mmc5.xlsx-h_all_v2022_1_Hs_symbols-Unnamed_1512
Genes (55): ALPK1, ASIC3, B4GALT5, BTK, C4BPB, CCND3, CD27, CD36, CD4, CD47, CHMP6, CXCL14, DIXDC1, DNAJB14, EIF2AK3, FBXO38, GPR68, HPDL, HROB, KCNAB1, KDM2B, KMO, MOGS, NR1D1, PAX8, POM121L2, RASSF9, RHOBTB1, SETDB2, SGCE, SH3TC2, SHARPIN, SIPA1, SLC16A3, SLC25A28, SLC33A1, SOX15, SPAG16, STC2, SUMO2, SYS1, TAOK2, TELO2, TFAP2D, TGFB2, TK1, TLR3, TNFSF14, TOX, VDR, VPS25, VPS4B, ZBP1, ZNF16, ZSCAN20

Column: mmc5.xlsx-h_all_v2022_1_Hs_symbols-Unnamed_1513
Genes (56): AKT1S1, ANKRD53, AURKB, BAG5, CACNA2D4, CAMLG, CAT, CAV1, CBR4, CCNE1, CD40, CDC6, CELSR1, CLEC6A, CORO7, CYREN, EXOC3L4, FOXL2, FSCN1, FZD5, GDF3, GRWD1, HERC1, HOMER3, KLF16, LRFN4, MAGED1, MAPKAPK5, MCPH1, NR2E1, PANK3, PEX16, RASSF2, RPL23, SEH1L, SLBP, SLC25A51, SLC26A6, SLC2A10, SLC39A13, SNAP29, SNX21, ST8SIA2, TASL, TCP1, TGFBR3, TK2, TMEM53, TNFSF9, TTC4, USO1, VEGFA, WASHC5, YIPF5, ZNF143, ZNF32

Column: mmc5.xlsx-h_all_v2022_1_Hs_symbols-Unnamed_1514
Genes (55): ADAMTS12, AUNIP, BABAM2, BEX2, BRPF1, BRSK2, BUB1, C5, CALR, CD101, CD38, CD44, CDC20, CHMP6, CLCA2, CUBN, ENTPD1, GLRA3, HOMER2, LZTR1, MATR3, MCPH1, MKKS, MRPL57, MTDH, NHERF1, OR51E2, P2RX6, PDLIM4, PPP1R3F, RAB29, RASAL1, RIPK2, RPUSD4, SAP130, SCRT2, SKP2, SLIT2, SNRNP70, SPI1, SYTL3, TAF3, TAOK2, THBS1, TKT, TMF1, TOP6BL, TP63, TRPM8, VHL, XPR1, ZBTB16, ZNF33A, ZNF484, ZW10

Column: mmc5.xlsx-h_all_v2022_1_Hs_symbols-Unnamed_1515
Genes (56): ACVRL1, ADAMTS10, AIFM2, ARHGAP44, ATG16L2, BAG3, BAG4, BAIAP3, BHLHE40, C5AR1, CACNA2D2, CAD, CALCA, CASK, CD40LG, CD47, FADD, FEZ1, FN3KRP, GPR68, HAND2, HDAC10, KCNQ4, KIF14, KLF16, LONP1, MACIR, METTL16, MIS12, MTSS2, NCK2, NRXN3, OGT, OR4K5, PNPLA4, REPS2, RHBDF2, RUNX3, SLA, SLC7A5, SLIT2, SNRPA, SPINT1, SUV39H2, SYTL4, TDG, TESPA1, TLR2, TNF, TRPM3, TSPO, ULBP2, USP9X, VIM, ZBTB17, ZNF33B

Column: mmc5.xlsx-h_all_v2022_1_Hs_symbols-Unnamed_1516
Genes (55): ACTC1, AIFM2, AKR1C3, AP3D1, BAG3, CALM1, CAMK2A, CAPN3, CD28, CD48, CDC25B, DEFA1B, DYRK3, E2F8, FTO, GAB2, IFT20, IL27RA, IL36R, IQSEC1, KBTBD6, LHX2, LRRK1, MIGA2, MIXL1, MYRF, NDNF, NRXN1, OR4C5, OR51E2, PITPNM1, PPM1F, RNF146, SESTD1, SLAMF1, SLX1B, SNRPA1, SOX14, SPP1, ST8SIA4, STRADA, SYTL5, TADA2B, THBS4, TIMD4, TIMM50, TM7SF2, TMEFF1, TNFAIP1, TNFSF11, ULBP1, YRDC, ZNF254, ZNF35, ZP3

Column: mmc5.xlsx-h_all_v2022_1_Hs_symbols-Unnamed_1517
Genes (55): ATAD1, AXIN1, BAG2, BAIAP2L2, CARTPT, CD34, CD58, CELSR1, CENPM, CHRD, CIRSR, CLXN, COG7, CPNE6, DDR1, DYNC2I2, FBH1, FCRL2, FGF18, FGF19, FZD3, KIF14, LBHD1, LRRC4B, LZTS2, MCFD2, MYOCD, NAF1, NDEL1, NRXN2, NTN1, OTOP2, PICALM, PLEKHN1, PRKRIP1, RNF39, RUVBL1, SCARF1, SECISBP2, SHARPIN, SLC25A22, SLC6A5, SNRPB, SOX14, SPRR1A, TEC, THY1, TMSB4X, TNFAIP3, TRIL, TRIM8, WAS, WNK1, WNT3A, ZKSCAN1

Column: mmc5.xlsx-h_all_v2022_1_Hs_symbols-Unnamed_1518
Genes (55): ABCB11, ACOX2, ACP4, AIP, AKIRIN1, ALG8, ARHGAP25, BTG2, BUB1B, C6, CAMLG, CCNF, CD69, CD80, CDT1, CEP89, COX7A2L, DCLK1, EIF4E2, ENTPD2, FBXO31, FZD4, GAL3ST3, HOMER3, ITM2C, KLF10, KLF7, LRFN3, MACROH2A1, NCOR2, NELFA, NOL9, NRP1, NUP37, OTOF, PDCD1LG2, PJA2, RPS6KA5, RUNX2, SLC38A5, SNRPB2, SOCS5, SPRR1B, SYVN1, TNF, TNFRSF1A, TNFSF15, TRIM43B, UXT, WDR73, WDR77, ZC3H12A, ZFAND1, ZIC4, ZNF37A

Column: mmc5.xlsx-h_all_v2022_1_Hs_symbols-Unnamed_1519
Genes (55): ACOX3, ACVR1, ATG5, ATP6V1F, CACNB4, CD5, CD63, CD72, CD86, CENPT, CHD1L, CLPP, DEK, DYRK2, FANK1, FGD3, FOSL1, FZD7, GTF2IRD1, KIF18A, KLF7, MAEL, MCTP1, METTL16, MOB3B, NABP2, NCF1, NCOA1, NHERF1, PCGF6, PICK1, PLPP3, RBX1, RP1L1, SAP30L, SERAC1, SNRPC, SPRR2B, SYNGAP1, SYT12, TEK, TLE6, TLR3, TNFRSF1A, TNFRSF1B, TNFSF4, TOMM70, TRAF4, TSPAN14, ULBP3, WDR1, WNT1, YIF1B, ZNF394, ZSCAN21

Column: mmc5.xlsx-h_all_v2022_1_Hs_symbols-Unnamed_1520
Genes (56): ADIPOQ, AKAP6, ATG4D, BAP1, CADPS, CAMP, CANX, CCNG1, CCR2, CD19, CD70, CD74, CDC42, CUL3, DSCC1, DUOXA1, ENTPD3, FTO, FZD5, FZD8, GNA14, HMGA2, KAT8, KCNE2, KDM8, LAMTOR3, MAFB, MICALL2, MNMIP1, MOB1B, NETO1, NR1D1, NRXN3, NTN1, OPN4, OR4F5, PEAK1, PIK3R3, PLOD3, ROCK2, RUBCNL, RUNX1, SMDT1, SNRPD1, SOCS2, SPAG11A, SPRR2D, TEP1, TLR4, TNIP2, TNXB, TOP2A, VAPB, WNT2, ZNF41, ZNF644

Column: mmc5.xlsx-h_all_v2022_1_Hs_symbols-Unnamed_1521
Genes (53): ARID5B, BMP6, CABP1, CAPN1, CASP1, CASP8AP2, CCDC102B, CCDC86, CCN4, CD36, CDC42BPB, CLOCK, COX14, DDX39B, FHOD3, FZD3, FZD9, GSTO1, IKBKG, ISG15, ITGB1BP1, JAGN1, KIF3B, MCU, MS4A1, MZF1, NCOA3, NPFF, OR4K1, OXSR1, PCDHGA8, PIP4K2C, PLAA, PLPP3, POGLUT2, SCG2, SEC16B, SLC60A2, SNRPD2, SOCS1, SPRR2E, TESK1, TMEM63A, TNF, TNFRSF4, TNFRSF8, TP53, TRIM56, TTC21B, UBE3D, VAPA, WNT5A, ZBP1

Column: mmc5.xlsx-h_all_v2022_1_Hs_symbols-Unnamed_1522
Genes (53): ARHGAP24, ARHGEF5, CCNG2, CD36, CD58, CD5L, CD72, CD79A, CLEC6A, COLEC12, CSPP1, DEK, EIF2AK3, ELMO3, ELOVL3, ELOVL6, FXR2, GPR55, GSTO1, HDAC3, HS6ST2, HTR3B, IRS2, IRX6, KCNG4, KIF20B, NLRC5, NRIP1, NUBPL, PDCL3, PHYKPL, PLAA, RNF146, SLA2, SLC11A1, SLC52A2, SNRPD3, SOX13, SPRR2F, TGFBR1, TIMM29, TNFAIP3, TP53BP2, TP63, TPH1, TRIM49D2, UNC5C, USP11, USP15, WNT6, YBX3, ZGPAT, ZNF43

Column: mmc5.xlsx-h_all_v2022_1_Hs_symbols-Unnamed_1523
Genes (53): ABCG1, ACVR2B, ACVRL1, ADIPOR2, AIM2, ASIC3, CAPN2, CASP3, CBL, CBLL1, CBX4, CCNH, CD6, CD74, CD79B, CENPO, FASTKD3, FTO, GLIS2, HOMER3, IRX3, JRK, MACROH2A1, MAF1, MCTP1, NEK11, NFE2L3, NR1H4, NRXN1, PABPN1, PARG, PROM1, SESN2, SHARPIN, SLC15A2, SLC24A1, SNRPE, SOCS5, SPRR2G, SSNA1, STX8, SYS1, TGFBR2, TNFRSF1A, TP73, TPI1, TXK, USP9X, WDCP, WNT7A, ZFAND2A, ZNF45, ZNF541

Column: mmc5.xlsx-h_all_v2022_1_Hs_symbols-Unnamed_1524
Genes (54): ADGRE5, AKAP5, ALG12, API5, BECN1, BMPR1A, BORA, BRME1, C19orf12, C3, CALR, CAMK2N2, CAPN2, CD19, CDK5R1, EIF2AK3, FBXO31, GTPBP1, HOMER2, IFT20, ITCH, KCNB2, LMTK1, LOXL3, MED28, NCOR1, NELFE, NIPSNAP1, RAB11B, RAPGEF2, RIN3, RP1L1, RUNX3, SEH1L, SEMA3E, SLC10A3, SLC16A7, SNRPF, SOCS3, SPRR3, SYT7, TGM2, THOC1, TMC5, TNFRSF1B, TNKS, TPD52L1, TUBAL3, TYK2, WDR77, WNT8A, ZBTB25, ZMYND15, ZNF282

Column: mmc5.xlsx-h_all_v2022_1_Hs_symbols-Unnamed_1525
Genes (53): ARMC10, AXIN2, BORA, C7, CALCR, CAPN3, CD70, CHAC1, CHMP4C, CLSTN3, CPTP, DCHS1, FA2H, GDF5, GGNBP2, HAND2, HOMER1, HYAL2, IKBKE, IRS2, IRX6, ITPRIP, KCNAB3, KLF4, LDB1, LIPF, LRSAM1, MAF1, MCFD2, MMRN2, MRC2, NCOR1, NCOR2, NTN1, OGT, ORAI3, PRR5L, RNF8, SCARB2, SESN2, SLC7A5, SLPI, SNRPG, SRC, SYAP1, TIE1, TNP1, TPT1, TST, WNT10B, ZNF397, ZNF66, ZXDC

Column: mmc5.xlsx-h_all_v2022_1_Hs_symbols-Unnamed_1526
Genes (52): BMX, CALCR, CAPNS1, CCT6A, CD72, CD80, CFHR5, CRISPLD1, FZD4, GFUS, HAT1, HMGN5, HSP90B1, IKBKE, IL27RA, IRX3, KMT2D, MAD1L1, MAP4K4, MAP9, MMGT1, NCOA1, NCOR2, OTULIN, P2RY14, PDLIM7, PEAK1, PER2, PNPT1, PRR5L, ROCK2, RPH3AL, SCIN, SEMA7A, SLC33A1, SLK, SNRPN, SRF, TAOK2, TK1, TMC7, TNR, TTLL4, TYRO3, UQCC3, USP9X, VAMP8, WNT11, ZBED3, ZNF282, ZNF622, ZNF69

Column: mmc5.xlsx-h_all_v2022_1_Hs_symbols-Unnamed_1527
Genes (53): ACOD1, ARHGEF5, ATCAY, AXIN1, BRCA2, CABP1, CALCR, CD302, CD34, CD4, CD74, CD81, CHID1, CILP, F8A1, FKRP, FNIP1, FZD7, HOMER1, IRX1, KLHL13, LST1, MAPKAPK2, MCMBP, NME5, NUMB, NUP155, PAXBP1, PHF6, PMPCB, PPIP5K1, SLC22A6, SLC4A9, SNTB2, STX11, SYNJ1, TBCK, TFEB, TK2, TOP2A, TRAF1, TRIM11, TSLP, TTPA, TUSC3, UNC119, URI1, WLS, WT1, YEATS4, YIF1B, ZNF528, ZNF70

Column: mmc5.xlsx-h_all_v2022_1_Hs_symbols-Unnamed_1528
Genes (52): ACTG1, ACTR5, ADM2, ADTRP, AKAP6, AP5B1, ARHGEF6, ARHGEF7, BAZ1B, BECN1, BIRC7, CACNA2D4, CALR, CASP1, CBLN1, CD36, CD86, CFAP69, CLPB, CTR9, CYTH3, FA2H, FZD4, GPR61, IKBKE, JAM3, LGALS12, MYOCD, NPEPPS, NR0B2, NR1I3, PAGR1, PKMYT1, PLPPR3, RAPGEF2, RIPOR2, SCRT2, SEMA3E, SLC8B1, SMPD1, ST14, THOC6, TNFSF10, TOP3A, TRAF2, TTR, TYROBP, UBL4A, XBP1, XPR1, ZNF333, ZNF74

Column: mmc5.xlsx-h_all_v2022_1_Hs_symbols-Unnamed_1529
Genes (52): ADAM9, ADIPOQ, AGPS, ATAD5, ATG5, B3GNT4, BRMS1L, C8A, CAPN6, CASP3, CBLL1, CBLN1, CDC73, CDYL, CHST10, COQ8B, CTR9, CTU1, CYTH2, DHX34, DOCK4, FZD7, GGTLC3, KCTD10, KMO, NELFE, NHERF1, NR1H4, PCDHA9, PGAP1, PICK1, POLR3D, PPM1F, RAB11B, SART1, SEC22C, SNX4, SON, SYNDIG1, TCL1A, TLCD3B, TMEM25, TOP1, TP53, TRAF3, VNN1, VPS4B, XPC, YJU2B, ZFP36L1, ZNF527, ZNF75D

Column: mmc5.xlsx-h_all_v2022_1_Hs_symbols-Unnamed_1530
Genes (51): ACTN3, ADGRE5, ADIPOQ, AIFM1, ATG5, BHLHE41, C8B, CABS1, CACNA2D2, CALM1, CCNP, CD1B, CD33, CD81, CHPF, CYTH1, D2HGDH, DCAF15, FZD8, GLRA3, GOSR1, HAVCR2, MADD, NAA16, NKX6-2, NR1D2, PHF14, PLAA, RIN3, RIPK2, RNASEH2B, ROCK2, SARNP, SCARB2, SESN2, SKIC3, SLC4A11, SNCA, SNX3, SOX2, STAT1, STK40, STMN4, TOP2A, TP53BP1, TRAF5, TRIM8, ULK2, USP9Y, XRCC5, ZNF75A

Column: mmc5.xlsx-h_all_v2022_1_Hs_symbols-Unnamed_1531
Genes (50): AP3B1, AQR, BAG4, C8G, CARS2, CASP4, CAV1, CD151, CD36, CEP76, COA8, CPNE1, CYRIA, DERL3, DNER, EIF2AK3, FBH1, FMNL3, FTMT, FZD9, HMBOX1, HMGN5, KDM4A, MED30, NECTIN4, ONECUT2, OTOP2, PANK2, PIP5K1A, PLA2G6, PRR5L, PTGES, RAB11A, ROGDI, SEMA6D, SLC22A8, SOCS5, SOS1, SOX4, STAT5B, TNFRSF11A, TNFSF10, TOP2B, TP73, TRAF6, TRIM46, TRRAP, YES1, ZC3H8, ZNF76

Column: mmc5.xlsx-h_all_v2022_1_Hs_symbols-Unnamed_1532
Genes (51): ACTN2, AKIRIN1, BAG3, CALM1, CASP1, CCNT1, CD1C, COPB2, COX5A, DCAF1, GFM1, HSP90B1, IGDCC3, JADE1, KLF16, MAGED1, MARF1, MRPL24, MYOT, NAPA, NCK2, NDEL1, NR4A3, NUP85, PHOX2B, PICALM, PIP5K1B, PLA2G10, PRKRA, RABEP1, RGS5, RPEL1, SH3BP5, SLC38A5, SNX17, SOX9, SP2, STAT6, SYAP1, TM9SF4, TNFSF9, TPD52L1, TRPC5, TRPM3, UCN, UNC93B1, VGLL4, YY1, ZBED2, ZNF559, ZNF79

Column: mmc5.xlsx-h_all_v2022_1_Hs_symbols-Unnamed_1533
Genes (50): ACTL6A, ADGRV1, AIMP2, AP3D1, ARHGAP29, ATG5, ATP6V1F, C9, CALM1, CARTPT, CASP2, CAST, CCNT2, CD38, CD9, CERS4, COIL, DEFB126, DEGS1, DHX34, GALR2, ICE2, KDM4A, L3MBTL3, MAP3K19, MTSS1, PIEZO1, PIP4K2B, PLA2G6, PPP1R15B, RHOXF2, SCARB2, SEC22B, SLC22A14, SLC39A13, SLK, SNAP23, SP100, SPEF2, SPI1, STATH, TFEB, TPM1, TRIM24, TSC2, TWIST1, WDR76, YWHAH, ZC3H12A, ZNF80

Column: mmc5.xlsx-h_all_v2022_1_Hs_symbols-Unnamed_1534
Genes (52): ACTG2, AKAP1, ANP32E, AXIN1, CD14, CD19, CD1E, CD86, CDC73, CEP290, DAZAP2, DCAF1, DSN1, EIF4A3, FGF18, FXR2, GALNT14, GUCA1C, IQGAP1, KIAA0319L, KMO, LCOR, LRRC46, LRRC8E, MACROH2A1, MTSS1, N4BP1, NAPA, OBSCN, PARP9, PDCD5, PGBD1, PHLDA2, PLA2G6, RITA1, ROCK2, RUVBL1, SLC10A7, SLC22A13, SPI1, SPTBN1, STC1, TPR, TUT7, TYMS, UFD1, VPS26A, VTCN1, WNT3A, ZC3H12A, ZFX, ZNF84

Column: mmc5.xlsx-h_all_v2022_1_Hs_symbols-Unnamed_1535
Genes (52): ANKRD53, ARHGEF11, AXIN2, BRCA1, BRIP1, CASP4, CCT3, CD2, CD38, CD40, CDT1, CGNL1, CHD6, DBF4B, DOCK5, EFL1, FBXO11, FOXN1, GOSR2, GSTO1, GTPBP10, HDAC9, KIAA0232, LIN28A, MAPK8IP1, MS4A1, NKX6-2, NRP2, PGLYRP1, PUM1, RIMS2, SAP130, SAP30, SCGB1A1, SPN, SPOCK2, STIM1, SYNGR1, TBL1XR1, TLR10, TM2D3, TNFRSF11A, TP63, TPT1, TRIP11, TTYH2, TYR, USP17L24, WDR54, ZFAND2A, ZFY, ZNF221

Column: mmc5.xlsx-h_all_v2022_1_Hs_symbols-Unnamed_1536
Genes (51): ADGRV1, AIM2, BAG5, BAP1, CD36, CUL3, DHX34, DHX38, DIAPH3, DTNBP1, FGF17, FZD3, HGS, HKDC1, HSP90B1, INHBE, KCNG4, LIMD1, LIN28A, NRP1, OBI1, PKDCC, PREPL, RIPOR2, RMI1, SCEL, SFXN1, SLC25A12, SOX13, SPG11, SPRR2A, SRD5A3, SRF, STK3, TBL1Y, TESPA1, TRIM56, TRIO, TRIP10, TXNDC2, TYRP1, UBASH3B, ULBP2, UMOD, UNC5C, USP17L5, WWC2, ZBTB37, ZIC1, ZNF536, ZNF85

Column: mmc5.xlsx-h_all_v2022_1_Hs_symbols-Unnamed_1537
Genes (52): AJUBA, AKR1C3, ALPK1, ASIC3, ATP13A4, BAG4, BMS1, BPI, CASP1, CASP8, CD22, CD40LG, CDK11A, CLMN, E2F8, EIF4A3, FARP2, FGF16, FGF18, GAB2, HDAC4, HDAC9, HMBOX1, KBTBD7, KIF20B, MAD1L1, MAGED1, MAP1LC3B, MAP4K4, NR1H2, NUP214, PANK3, PEX16, PKDCC, PLA2G4C, PPP1R3E, RSAD2, SHARPIN, SLC8B1, SRP9, STK4, SYNGAP1, TNFSF18, TRAF1, TTK, TUBA4B, UCP3, ULBP1, ZC3H8, ZGPAT, ZIC2, ZNF90

Column: mmc5.xlsx-h_all_v2022_1_Hs_symbols-Unnamed_1538
Genes (51): ABCG1, ACVR1, AIMP2, AKAP12, ASH2L, BCAR3, BCLAF1, BSG, CALM1, CASP8, CD163, CD33, CEP41, CHMP6, DGKZ, EIF4A3, FXR2, HESX1, HOPX, IP6K1, IQGAP1, ITPKC, KCNB2, KCNIP4, KLF11, LRIG2, NCOA1, NUAK1, PCSK7, RAB11FIP1, RAB34, RNASET2, RSAD2, SEH1L, SEMA6D, SF3B5, SFXN5, SGIP1, SHCBP1, SLC35A2, SOCS2, SRC, SRP14, TRAF2, TTN, TWIST1, VAV1, VMP1, ZIC3, ZNF750, ZNF91

Column: mmc5.xlsx-h_all_v2022_1_Hs_symbols-Unnamed_1539
Genes (52): ABCC12, AKIRIN1, APH1B, CALM2, CAMP, CARTPT, CD3E, CD3G, CDA, CDK1, CDK5RAP3, CFLAR, CTIF, DGKD, DYNLL1, EIF2AK3, FGF17, GDF15, GPR61, HAP1, IRS2, KIF14, MAGI2, MVB12A, NUP155, ORAI3, PJA2, PPP1R1B, PRAMEF14, RNF135, RUFY1, SEC11C, SF3A2, SOCS2, SPAG6, SRMS, SRP19, SULT2B1, TRAF3, TRIM46, TUBA4A, TUT7, UGDH, USP44, VASH2, VCAM1, VCPIP1, ZNF559, ZNF594, ZNF668, ZNF711, ZNF99

Column: mmc5.xlsx-h_all_v2022_1_Hs_symbols-Unnamed_1540
Genes (52): ALDH4A1, ARNT2, BAG5, BCAR3, BRAF, CAPN2, CARF, CASP2, CASP9, CBL, CDC42, CDK1, CFLAR, CHMP7, CNBP, CST7, EBAG9, EIF2A, FGF16, FIG4, HAND2, ISG15, KCNK6, KIF20B, MED25, MELK, MMGT1, MMRN2, NEIL1, NR4A3, PDGFD, PHLDB2, PROM1, SEC24C, SLC35G2, SPSB3, SRP54, STAM, SVIL, TEAD2, TMEM79, TRAF5, TUBA3C, TYRO3, UGP2, VAMP3, VDAC1, ZBTB37, ZDHHC14, ZEB2, ZNF222, ZNF703

Column: mmc5.xlsx-h_all_v2022_1_Hs_symbols-Unnamed_1541
Genes (50): ABCG2, AKAP6, ALKBH1, AP4M1, ARPC5L, BAG4, BECN1, CALM3, CD44, CD58, CDH1, CDK11B, CENPT, COASY, DNAJC5, EPX, FEZ1, GAL3ST4, GGNBP2, GLIS2, ICE2, KAT2B, KDM8, LIN7A, PIGQ, PLA2G6, RNF10, SETDB1, SLC25A33, SNAP29, SOCS3, SRP68, SRPK1, SYDE2, TBXT, TMEM175, TMUB1, TRAF6, TUBB2A, TYROBP, UGT2B4, USP15, VAMP3, VGF, YBX3, ZBTB39, ZGPAT, ZNF121, ZNF24, ZNF703

Column: mmc5.xlsx-h_all_v2022_1_Hs_symbols-Unnamed_1542
Genes (51): ADAM17, ADGRV1, APLN, ARHGEF2, ATAD5, BAG2, CADPS2, CALM2, CCK, CDC6, CTC1, DGCR2, FEZ2, FGF19, GALNT12, GCC2, GSTO1, HES7, KCNIP4, KLF11, KLRC4, NRP1, PEA15, PRR5L, RGS8, ROCK2, RPF2, S1PR4, SART1, SEH1L, SEMA5A, SLC22A6, SMC6, SMG7, SOCS5, SOX7, SRP72, SRPK2, SSPN, STK24, TLK1, TRPM2, TUBG1, UBB, UGT2B7, VIM, VMA22, WDR1, ZC3H12A, ZNF124, ZNF33A

Column: mmc5.xlsx-h_all_v2022_1_Hs_symbols-Unnamed_1543
Genes (51): BCL2L12, CACNA2D4, CALM2, CD247, CD36, CD63, CDK5R1, CENPU, DBF4B, DDX46, DOP1B, EEPD1, FEZ1, FUZ, H2BC8, HOMER1, HVCN1, HYAL2, KIF18A, MACROH2A1, NANOG, NKD1, NUP85, PAN2, PNPT1, PPCS, RAB9A, RASSF9, SLA2, SPAG9, SRCIN1, SRPK1, SRPX, SYNGAP1, TAGLN, TNFSF15, TRIM21, TRPV1, TSC1, TUFM, UBE2B, UGT2B10, USP14, WDR83, ZBTB35, ZBTB5, ZNF33B, ZNF347, ZNF469, ZNF516, ZPR1

Column: mmc5.xlsx-h_all_v2022_1_Hs_symbols-Unnamed_1544
Genes (51): ACTN1, ACTR5, ACVR1B, ADIPOQ, AKAP6, ALDH1A2, CASP1, CASP3, CCN6, CDC42, CDK11A, CFAP43, COG7, DGCR2, DNAJC7, DTNBP1, DUOXA1, EIF2B4, ESRP2, FGF23, GDF3, GLIS2, HELZ, IPO13, IQCB1, KDM2B, KLF5, LIN28A, MAFB, MKKS, MYO19, NHERF1, NKD2, NR0B2, NUAK1, RIMS2, SAP30L, SCARB1, SOAT2, SRCIN1, SRPK2, STAT1, TAS1R2, UBE2D3, UGT2B15, URI1, WAS, WDR24, ZNF132, ZSCAN21, ZW10

Column: mmc5.xlsx-h_all_v2022_1_Hs_symbols-Unnamed_1545
Genes (50): AKAP5, ATG5, CALM3, CASP4, CASP8, CASP8AP2, CASQ1, CCKAR, CCN5, CD40, CD74, CDC6, CEP135, CHAF1B, DAGLA, EFHC2, EIF2B3, FAM53B, FGF23, GPAA1, GTF2H2C, H2BC7, HES7, IL33, INSM2, ITPRIP, KIF3B, MAGEC1, MTA1, MZF1, NANOG, NARS2, NDUFAF2, NR4A3, RBM8A, SLC22A8, SLC33A1, SPATC1L, SRPRA, STAT2, TAF10, TAS1R1, TOP6BL, TRADD, TTI2, TXK, UCN, UGT2B17, ZBED3, ZNF133

Column: mmc5.xlsx-h_all_v2022_1_Hs_symbols-Unnamed_1546
Genes (49): ALG9, ARRDC4, ATP2C2, BCAR3, BOD1, CABP1, CAPG, CARD11, CCN4, CD40LG, CLSTN3, COA8, COX5A, CREB3L3, DSEL, DUSP16, EIF2B2, FGF19, H2BC6, HSD3B7, IPO4, KAT6A, LDB1, MAGED1, MAPKAPK5, MUS81, NDFIP1, NRIP2, NUP93, RAPGEF2, RIPK1, SART1, SLC2A10, SMARCA5, STAT3, TBX1, THRAP3, TNFRSF25, TRAF7, TRIM21, TWIST1, TYK2, UCK2, UCP2, WNT5A, ZFYVE9, ZNF134, ZNF43, ZNF703

Column: mmc5.xlsx-h_all_v2022_1_Hs_symbols-Unnamed_1547
Genes (47): AGMAT, CD36, CD44, CD81, CDK5R1, CLOCK, COG7, CROCC, CTC1, DERL3, DYRK3, EDEM1, EIF2B5, FAM20B, GNPAT, H2BC10, HRK, ITCH, JADE1, KCNH6, KDM2B, NLRC5, NR1I3, NUP214, PDGFD, PER2, PLAA, PSD2, RO60, SCRT2, SLC22A14, SPX, STAT5B, SUV39H2, TAFAZZIN, TBX19, THRAP3, UMOD, UMPS, URI1, XPR1, XRCC5, ZFP91, ZNF135, ZNF577, ZNF76, ZRSR2

Column: mmc5.xlsx-h_all_v2022_1_Hs_symbols-Unnamed_1548
Genes (47): ACVR1B, CALM3, CAPN3, CARTPT, CCKAR, CCNA2, CCNB2, CD40, CDS2, E2F8, GARNL3, GRHL2, H2BC4, IFT74, INSM2, KIF14, L3MBTL3, LARGE1, LCOR, LONP2, METTL8, NAA50, NOLC1, NR1H4, OR4F17, OTOF, RAD51AP2, RIMS2, RIPK1, SH3BP5L, SLC22A13, SLC25A27, SSB, STAT6, SYNJ1, TBX2, TET1, THOC5, TOX, TRAM2, TYRO3, UNG, WDR24, YES1, ZNF136, ZNF607, ZNF91

Column: mmc5.xlsx-h_all_v2022_1_Hs_symbols-Unnamed_1549
Genes (48): ARID1A, CACNA1H, CARD19, CASP5, CASQ2, CAV1, CCNE2, CD40LG, CEP63, COG1, CRADD, CSRNP3, DBF4B, EEPD1, GPR68, H2BC21, HELZ, IST1, JAGN1, LDB1, LOXL3, MAFK, MTA1, NR1D2, NR1H2, PRRT1, RAB11B, RIMS2, SCARB1, SNAP23, SPATC1L, SRCIN1, SSBP1, STK11, TBX5, THOC1, TRAF4, TTYH2, TXN, ULK2, VAPB, VCP, ZAP70, ZDHHC11, ZNF138, ZNF496, ZNF99, ZPR1

Column: mmc5.xlsx-h_all_v2022_1_Hs_symbols-Unnamed_1550
Genes (49): AAAS, AKAP5, ATG12, CAPZA1, CARTPT, CASK, CASP3, CD2, CUL7, EFHC2, EIF2B4, FGF23, FTMT, FUZ, FXR1, GTF2H2C_2, HERPUD1, HRK, JPH4, MAP1LC3A, NAPG, NHERF4, OGT, OR4K15, PER2, PTBP3, RAX2, SSRP1, STX4, TBX6, TCL1B, TGFBRAP1, THOC1, TIMELESS, TMEM129, TRAF7, UBA1, UPP1, USP26, USP6NL, VAPA, VDAC1, WDR83, XYLB, ZBTB35, ZFHX4, ZFP36, ZNF140, ZNF606

Column: mmc5.xlsx-h_all_v2022_1_Hs_symbols-Unnamed_1551
Genes (47): ALX1, ATP23, CASP10, CASR, CAV2, CBX2, CD74, CDK1, CDK5RAP3, DCAKD, EHMT1, EIF2B3, ELL3, FOXH1, GPRIN2, H3-4, HMGA2, ING5, ISG15, JAGN1, NR4A3, OR4P4, OXSR1, PARP9, PEX11B, PKDCC, PRRT1, PTBP3, RAB11B, SFXN1, SLC4A7, STRADA, STXBP1, SYNJ1, SYTL3, TBC1D10A, TBX3, TNFSF14, TRAF4, UBA1, UBA7, UROS, VDAC2, ZFP36L1, ZNF141, ZNF143, ZNF514

Column: mmc5.xlsx-h_all_v2022_1_Hs_symbols-Unnamed_1552
Genes (47): ACTN4, AKT1S1, CASP10, CASP4, CASP8AP2, CAV3, CDK2AP1, CHMP4C, COX7A2L, EIF2B2, EPC1, GORAB, H4C9, HNF1B, KDM8, KLF11, LPCAT1, NEURL1, OR4C15, PCGF1, PDGFD, PHOX2B, PRSS27, PTGES2, RAB11FIP3, SEMA3E, SFXN5, SLC4A8, SQSTM1, STAT3, STXBP2, SUCLG2, SYTL4, TCL1B, TESPA1, THRAP3, TNFSF12, TRIM25, UBA7, UBE2A, VARS1, VDR, ZBTB16, ZBTB45, ZC3H8, ZNF142, ZNF592

Column: mmc5.xlsx-h_all_v2022_1_Hs_symbols-Unnamed_1553
Genes (45): BBIP1, CAPZA2, CCP110, CDC34, CDIN1, CTDP1, EIF2B5, FAM220A, FNIP1, GPRASP1, GUCA1C, HYAL3, KCNH6, KCNK6, KCTD10, MIDEAS, MTMR2, NR0B2, PMPCB, PXYLP1, QSER1, REEP4, RUNX2, STXBP3, SUCLG1, SYTL5, TCL1A, TEAD2, TET1, TMEM101, TNFSF10, TOMM70, TRIM25, TUSC3, UBE2A, UBE2B, VCP, VEGFA, WASF1, WNT5B, ZC3H12A, ZFP36L2, ZNF143, ZNF148, ZSCAN10

Column: mmc5.xlsx-h_all_v2022_1_Hs_symbols-Unnamed_1554
Genes (43): ABCG2, ARHGAP12, ATP6V1G1, BST1, CACNA1G, CALM2, CALR, CAMK4, CASP6, CCND3, CTR9, DDX21, FOXN1, GCNT3, IFT140, IL38, ITCH, MAP6D1, MTMR2, NAA15, NHEJ1, OR4A5, PDCD1LG2, PICALM, PLXNA4, RASAL1, RBM19, RGS20, RGS6, STAU1, SUCLA2, TIMM50, TNFSF9, UBE2B, UBE2D1, VDAC1, VEZF1, VHL, ZBED3, ZBTB16, ZNF148, ZNF341, ZNF503

Column: mmc5.xlsx-h_all_v2022_1_Hs_symbols-Unnamed_1555
Genes (45): ACVR2A, AIMP1, ARHGEF10, ATP5MF, AXIN1, BOC, BSN, CAMK2A, CBS, CD276, CPNE1, DGAT2, DHDDS, FOSL1, GPR68, GSTO1, HMCN1, IFT74, ITGB1BP1, KLF7, MT4, NCK2, NUP85, OR4A16, OR51E2, PICK1, PPM1F, RIOX2, RIPOR2, RNF10, SPRTN, STXBP1, SUPT6H, TCAF1, TMEM101, TRIM24, TRIM26, UBE2D2, UBE2D3, UMODL1, VIL1, VLDLR, ZBTB17, ZNF146, ZNF382

Column: mmc5.xlsx-h_all_v2022_1_Hs_symbols-Unnamed_1556
Genes (46): ABCG1, ACTR5, ACVR1, ARRDC1, ATG5, ATOH8, BST2, CASP6, CCDC62, CCNQ, CD33, CD81, CDC45, CEP290, CUL5, CYTH3, ELOVL7, FOSL1, HERC1, IKBKE, IMMP2L, MBD2, MFN2, MOB2, MYADM, NRP1, OR4A15, OR51E2, PARP10, PROK1, RECK, RIPK2, RSPH6A, SLC12A8, SOCS5, SUPT5H, TCF7L2, TOX, TP63, TRIM25, UBE2D3, UBE2E2, VEZF1, VIP, WARS1, ZNF175

Column: mmc5.xlsx-h_all_v2022_1_Hs_symbols-Unnamed_1557
Genes (45): ATAD5, BAIAP3, CAMK2A, CAMK2B, CAPZB, CARD11, CASP7, CASR, COPB2, CYTH2, DAGLA, ESX1, FGF23, HOMER3, KDM4A, KYAT1, LHX3, LZTS3, MAP3K13, MAPK8IP1, MTA2, NCK2, NR1H4, OR4F16, PANK2, PHOX2B, PLA2G6, PPM1F, PPP1R9B, PTCH2, SLC7A5, SOCS3, SUPT6H, TNFRSF6B, TRPV1, UBE2E1, UBE2G2, VAMP2, ZBTB45, ZEB1, ZFYVE16, ZNF148, ZNF175, ZNF587, ZP3

Column: mmc5.xlsx-h_all_v2022_1_Hs_symbols-Unnamed_1558
Genes (45): BTRC, CAB39L, CALM3, CAMK2A, CAT, CD36, CHRD, CLCA2, CYTH1, DYRK3, EIF4A3, ELL3, FADD, GPR174, H2BC8, HOMER2, MYLK3, N4BP1, NANOG, NDFIP1, NOLC1, NPIPA1, PGAP1, PLA2G10, PROK1, RAB29, RALGPS1, RND2, SLC38A1, SUPV3L1, TBC1D5, TCF15, TMEM11, TMPRSS13, UBE2E2, UBE2N, UCN2, VAMP7, WFS1, XBP1, ZBTB17, ZNF208, ZNF566, ZSCAN10, ZYX

Column: mmc5.xlsx-h_all_v2022_1_Hs_symbols-Unnamed_1559
Genes (44): ACVR2B, ARHGEF2, ATG13, ATOH8, BTG1, CARD11, CCN6, CD63, CEP44, CHRNA6, COL18A1, FAM114A1, H2BC13, HOMER1, KAT6A, KGD4, KIAA0586, KNSTRN, LRP8, MAEL, MGARP, NDEL1, PLA2G12B, RAPGEF2, REG4, SLC38A1, SOCS1, SPOP, STX8, SURF6, SYVN1, TNFRSF18, TRIM45, TSPAN14, TSSK3, UBE2G1, UBE2V1, WASF1, WNT1, XCL2, XDH, ZC3H12A, ZNF154, ZNF224
